Paper: PMC7131892 (part 77 of 222)
Gene lists read by software from the paper's tables and supplementary files (Rummagene). Names were converted to human gene symbols, whatever the organism studied; row order is not kept.

Column: NIHMS1554664-supplement-Sup_DataSet_4.xlsx-GO_ADHD_AB-Unnamed_65
Genes (90): ACVRL1, ADNP, AGAP3, ALG10B, AP3B2, APC, APP, ARFGEF2, ARHGAP40, ATG4D, AURKB, BICD1, BMF, BMP6, BRAF, CCBE1, CDADC1, CDK5RAP1, CENPO, CEP170B, COL3A1, CTBP2, CTSZ, DAPK3, DDB1, DSC2, DVL1, DZIP1, EFNA5, EIF2B5, FAF2, HAT1, HJV, HSPA8, IFIH1, IFT52, KAT2A, KDM6B, KIF1A, LIN7A, LLGL1, LMTK2, LPAR6, MAEA, MAGI2, MET, MT3, MYBPH, NAF1, NFE2L2, NKX2-2, NR0B2, OPN1SW, PAEP, PARK7, PEBP1, PEX13, PIH1D1, PM20D1, PMVK, PTH1R, PTPN22, RAB14, RANBP2, RPS16, RPS28, SEC22A, SGTA, SHANK1, SHC4, SLC29A3, SLC9A1, SMAD5, SMAD6, SNX16, SPARC, SRF, SSTR5, SVIP, TCIRG1, TGFBR1, TIRAP, TRIOBP, TRIP6, UBE2V2, UPK1A, VPS37B, WNT9B, YY1, ZNF830

Column: NIHMS1554664-supplement-Sup_DataSet_4.xlsx-GO_ADHD_AB-Unnamed_66
Genes (88): AKT1, AKT2, ANK2, ATG16L2, BIRC7, BMP2, BMP7, CAV2, CD36, CDH13, CDK5, CELF4, CENPE, CIB1, CLIP1, COL14A1, COL4A3, COX18, DHRS3, DLL4, DMTN, DOT1L, DSG3, FGF1, FKBP1A, FLT3LG, G3BP1, GALR2, GATA3, GPER1, GRK4, GTF2H1, HAUS8, HPN, HTRA3, IFT27, INHBA, INO80B, INPP5K, KCNF1, KLHL22, KMO, LAPTM4B, LGALS8, LRP5, LSS, MYH11, MYH7, NASP, NLK, NR4A1, NRG3, NSMCE1, NUCB1, PELI2, PHF12, PLA2G15, PLN, PRKCA, PRPF19, PTK2, RAB11FIP3, RAE1, RMC1, SERPINE2, SHANK1, SHANK2, SKOR1, SLC35B4, SLC38A1, SMAD5, SPG11, SPOCK2, STK4, STRA6, TAS1R2, TBC1D15, TBL1XR1, TEP1, TRIM21, TRIP10, TRIP11, TUBA3E, VAV3, VEGFA, WNT2, WNT5A, WNT7A

Column: NIHMS1554664-supplement-Sup_DataSet_4.xlsx-GO_ADHD_AB-Unnamed_67
Genes (87): ACP4, ACTA2, AIPL1, AKT3, APEX1, ARFRP1, ARHGAP32, ARHGEF4, ATP5F1B, AVP, BCKDK, BLOC1S6, CALM3, CAV2, CHMP1A, COL22A1, DNAJC3, DNAL4, DSC3, EPB41L5, FDPS, FZD7, GATA6, GFRAL, HAUS4, HOXA5, HSPB1, IFNG, JUN, KCNJ3, KIF3A, LIMS1, LRP5, LRRC55, LUC7L2, MBD2, MDFIC, MEN1, MMP24, MTMR9, MVD, MYL6, MYO18B, NEURL1, NPAS2, NPC1, NR1D1, NSMCE2, OPTN, OR2A4, PARVA, PDCL, PDGFA, PDGFRB, PEX2, PEX26, PHOX2B, PITPNM2, PKDCC, PLEKHJ1, POFUT1, PPID, PRKAR2A, PRPF40B, PSMC5, RHOT2, RPL27, RUNX2, SHANK2, SIK1, SIPA1L3, SIX4, SLC2A2, SLC4A11, SMURF1, SNAP25, SORBS2, SOSTDC1, SPEF1, STOX1, STX16, SYCP3, TBC1D20, TNFRSF21, TRMT1, USP34, VAMP8

Column: NIHMS1554664-supplement-Sup_DataSet_4.xlsx-GO_ADHD_AB-Unnamed_68
Genes (86): ABTB1, ACVR1, ACVR1C, ADD1, ADGRB3, ADGRG1, ADORA2A, AKT1, ALKAL2, ANKRD27, ARL3, ATP6V0A4, BCL2, BECN1, CAV1, CHP2, CNOT9, COG6, COL24A1, COL5A2, CSNK2A1, CYLC2, DBF4B, DDX55, DKK1, DSC1, EIF3H, EXOC4, FAH, FBL, FGFR4, FOXP1, FXYD7, GLI3, GTF2F1, HCN1, HNF1A, IL23R, IRAK2, ITGB3BP, KIF3B, KLC3, KSR1, LEMD3, LIMK1, LRP5, LZTS2, MAGOHB, MAP1B, MAPK3, MDM2, MIB1, MSX1, MVB12A, MYBPC3, NFATC4, NPHP3, NRL, ONECUT1, P2RX7, PARD3, PARK7, PITPNM3, PKD2, PPARGC1A, PROX1, PTAFR, RAD9A, RGS13, SETD2, SH3RF2, SLC22A2, SLC9B2, SMAD4, SNRNP70, SORBS1, SPRED1, SPRY2, SRRM1, STAC3, SUN1, TGFB2, TMEM175, TRIP11, TTLL1, ZFPM1

Column: NIHMS1554664-supplement-Sup_DataSet_4.xlsx-GO_ADHD_AB-Unnamed_69
Genes (87): ACTL6A, ACTR10, ACVR1, AGO2, AGXT2, AKT2, APOA1, APOE, ASIC2, ATR, BBS7, BCL2, BHLHE40, CCN1, CDC42EP1, CDC6, CELF1, CEMIP, CHMP4A, CHP1, CLDN10, COL8A2, CST9L, DSP, EBF4, ENG, EPB41, ESR1, FASN, FGF19, FGF8, FHOD3, FLRT3, FNDC4, IFITM3, IFNB1, IL23R, INPP5K, ITGA1, KCNF1, KCNJ2, KCNV1, KIF2C, LHX2, LIF, LMTK3, LRP5, MAPRE1, MEN1, MIB1, MPDZ, MYH14, NDUFAF2, NIN, NKX6-2, NXNL2, PIK3R1, POSTN, PRKCB, PRP4K, PRPF6, PTPN1, PYGO2, RAB3D, RAC1, RALB, RFC5, RGS8, RTN4, RXFP3, SGTA, SKOR2, SLC39A13, SLC8B1, SMPD3, STIM1, SUPT20H, TAOK1, TIMELESS, TNRC18, UCHL5, USP6, VSX1, VWC2L, WASL, WDR33, WNT5A

Column: NIHMS1554664-supplement-Sup_DataSet_4.xlsx-GO_ADHD_AB-Unnamed_70
Genes (83): ACER1, ALKAL1, ANP32B, AP4B1, ARHGAP22, ARL8A, ATM, BCHE, BMP7, CBLL1, CD164, CDC20, CDC23, CHD4, CLIP3, COL6A5, CPSF6, CST3, CUBN, DAPK3, DCTN4, DECR1, DHH, DNM1, DOCK10, EGFR, EIF3E, ENG, FBXO28, FGF19, FLRT1, FLT1, FUS, GABRB1, GFI1, GIT1, GLRB, GMEB2, GPR17, HES1, HIC1, HSP90AB1, IFT20, IK, KCNC2, KCNJ11, KCNJ3, LMO4, MAJIN, MRGPRX2, MTA1, NDRG4, NOP53, NOS1, NRP2, ODAD1, P2RX6, P2RY1, PDGFRA, PLCG1, PPIH, PPT1, PRKACB, PTEN, REEP2, RNASEL, RNF112, SACK1D, SLC30A8, SLC8A3, SLPI, SMAD2, SPTBN4, SPTBN5, STAT1, STK11, SYT5, TANC1, TBC1D5, TENM4, TGFA, TGFBR2, TUT4

Column: NIHMS1554664-supplement-Sup_DataSet_4.xlsx-GO_ADHD_AB-Unnamed_71
Genes (83): ABCC5, ACVR2B, ADAM9, ATP8A1, ATP8A2, AXIN1, C1QB, CACNG7, CDC5L, CDCA8, CHD4, CPSF7, CREB1, CST4, CTDSPL2, DCAF1, DCAF7, DHDH, DNAH11, DVL1, EFHC1, EGLN1, ELOVL6, EZH2, FGFRL1, GPER1, HMOX1, HTR2B, HTR3A, IGFBP5, IQSEC1, ISG20, ITGA2, ITGB1BP1, JAG1, KRT84, LGI4, LPIN2, MAP2K1, MAPK3, MYC, NHERF1, NINL, NRXN2, OTOF, PCDH8, PIK3R4, PLXNB1, PMVK, PPWD1, PSEN2, RACK1, RAMP2, RANBP3L, RASIP1, RB1, RCOR1, RELN, RHOB, RHOD, RPL19, SH3GL2, SHC3, SLC3A1, SLC9A1, SLIT2, SMO, SNAP25, SNRNP70, SP1, STAU1, SUMO1, TBC1D5, TBX3, TIPARP, TMEM165, UBE2N, UBE2O, USP35, VAMP5, VANGL2, VAPA, WFS1

Column: NIHMS1554664-supplement-Sup_DataSet_4.xlsx-GO_ADHD_AB-Unnamed_72
Genes (82): ABL1, AHCYL1, AKT2, ANK2, ARG1, ARL2BP, ARPC5, ATP1A1, C1QA, CACNB3, CACYBP, CDC7, CHGA, COG2, CRISP1, CST3, CXCR6, DAG1, DCLK2, DISP2, DNAH1, DUSP19, DYNC1LI1, ECH1, EGFR, ESR1, FHL2, FOXF1, FOXP1, GATA3, GEMIN6, GSK3A, H2AX, HAND2, HCN1, HEY2, HMGB1, HTT, IFT56, IL10, IL10RA, IL1B, ITGA2, ITGAV, KATNAL1, KCNC2, KDM4C, KNL1, LAMTOR3, LDLR, LLGL1, MAP7, MARVELD1, MCOLN1, MFF, NDRG4, OSBPL11, P2RY6, PDE6B, PPARG, PRPF40A, PTPRJ, RAB3GAP1, RANBP6, RAPGEF2, RASA1, RBSN, SEC23IP, SF3B1, SIX3, SOX11, SPRY2, STOX1, SUDS3, TEK, TUBB1, UCHL3, WDR91, WFDC2, YWHAQ, ZBTB16, ZFP36

Column: NIHMS1554664-supplement-Sup_DataSet_4.xlsx-GO_ADHD_AB-Unnamed_73
Genes (82): ADRA2A, AFDN, AGT, ANP32D, ARPC2, AXIN1, BBS7, BCL2, BOD1, BRDT, C1QTNF1, CAV1, CBX5, CELF4, DAB2IP, DAND5, DHCR7, DLL4, DNAH6, DYNC1LI2, ENY2, FFAR1, FGF8, FZD5, G3BP1, GATA3, GBF1, GLI1, GRK2, GSK3A, HMGB1, HSPA8, HSPB1, IGF2, IGFBP7, IL1RN, IL4I1, IRS1, IVNS1ABP, KCNV1, KLF4, LMBRD1, LOXL3, MARCHF1, MFN2, MISP, NCOR2, NECTIN1, NLGN1, NOTCH1, NRG1, NRP1, NUMA1, ONECUT2, PAK1, PEAK1, PIK3CG, PLCG2, PPARD, PTK2B, RAB3B, RAMP1, RPGRIP1L, SDC1, SHH, SLC26A4, SLC6A2, SLC8A3, SNPH, SPINT3, SPR, SRSF12, STX6, SVIL, TBC1D14, TBC1D20, TIMM10, TRIP4, TRPM1, TSHR, ULK3, UPK2

Column: NIHMS1554664-supplement-Sup_DataSet_4.xlsx-GO_ADHD_AB-Unnamed_74
Genes (83): ACER2, ADIPOQ, AHCYL1, APBA1, ARHGAP18, ARHGAP21, BCAS2, BCL9, BLZF1, CAPRIN2, CDC5L, CDCA5, CDKN1B, CENPO, COPS5, CSGALNACT2, CTBP2, DAB2IP, DLG4, DRC4, EPPIN, EYA1, F2RL1, F2RL3, FER, FOS, FOXF1, GABARAPL1, GATA4, GCC2, GFAP, GNAT2, GPI, GREM2, GYPC, HDAC2, HMGA2, HTR3A, IGFBP5, KCNC1, KCNC2, KIF12, KIF3B, KLHL22, LAMTOR1, LPXN, LTBP2, MAPK1, MET, MTERF3, MTPN, NFKBIB, NMT1, OSR2, OXSR1, PABPN1, PARK7, PCYOX1, PIK3CA, PPIG, PRKCE, RAB11A, RDX, RGS22, RITA1, SAV1, SIN3A, SKI, SLC26A3, SLC67A1, SMCHD1, SNX8, SP1, SPINK2, SPRED2, SPTA1, STARD4, SUFU, TBP, TCAF1, TRDMT1, UVRAG, VPS4A

Column: NIHMS1554664-supplement-Sup_DataSet_4.xlsx-GO_ADHD_AB-Unnamed_75
Genes (82): ADAM17, ADAR, ADCY5, AKAP9, AKT2, APOBEC3A, ARC, ARHGAP20, ARHGAP21, BIN1, C1D, CACYBP, CBL, CCDC47, CECR2, CSNK1G3, CUX2, DCTN3, DESI2, DHX38, DSN1, DSTYK, EPAS1, EPB42, FTSJ3, FZD1, GABRB3, GIPC1, GJA10, GNA12, GRK2, HJV, HRH1, HSPB1, HTR3A, IRS1, KCNMB3, KIF17, KLF4, KLHL9, KSR1, MAPRE1, MED26, MFN1, MPZ, MTSS2, MVD, MYLK2, MYOM1, NOD2, NUDT16, OTOL1, PARP10, PFN1, PICK1, PIM1, PML, PPARG, PRKACB, PTK2B, RAC1, RAP1A, RAPGEF1, RCC2, RGMA, RIC1, RP1, RTP4, SALL1, SETD1A, SFRP1, SNAP25, SRF, SYCP3, TCIRG1, TF, TGFB3, TTF2, USP14, VEGFA, VTI1A, WNT10B

Column: NIHMS1554664-supplement-Sup_DataSet_4.xlsx-GO_ADHD_AB-Unnamed_76
Genes (81): ADORA2A, AGAP3, ARRB1, ATP6V0B, BRD8, CACNB3, CALM1, CCNE1, CD36, CHD4, COL18A1, CXCR4, CYP7A1, EFNA5, EIF2AK4, EIF3B, ERRFI1, ESR1, ETFB, EYA1, EZH1, FBXO7, GDF3, GOT1, GPR161, HSF4, IRS1, JUNB, KAT2A, KCNG2, KLC4, KPNB1, MAML1, MAP1LC3A, MAP2K5, MAP4K2, MBTPS1, MCOLN2, MEGF8, MIER1, MYL9, N4BP1, NCAPD3, NDRG1, NFASC, NIBAN2, NR4A1, PAK1, PLRG1, POSTN, PREB, PRKCA, PRPF3, PTAFR, RAD23A, RDH5, RGP1, RGS2, RPL35, RPS13, RYR2, SGPL1, SH3GL2, SHLD3, SLU7, SMARCB1, SMARCC2, SMPD4, SPECC1L, SREBF2, STAMBP, SYT11, SYTL1, TBX18, TGFB1I1, TMEM33, TNKS, TRPV4, TUBA1A, TVP23B, WASF3

Column: NIHMS1554664-supplement-Sup_DataSet_4.xlsx-GO_ADHD_AB-Unnamed_77
Genes (81): ABCA5, ABCD3, ACADM, AKT1, AP1B1, AREG, ARHGAP24, ATF4, BPNT2, CCBE1, CCNT1, CDK20, CHD7, CLCN3, CSF1, CTNNB1, DHRS3, DKK1, DYRK1B, EIF4H, FGF1, FKBP8, GAS6, GPR161, HSD11B1, HTR1B, ITGB1, JPH4, KCNA1, KCNG3, KIF13A, KL, KMO, LIN52, MAP2K5, MAPK1, MAPK3, MICOS10, MIP, MTBP, MYH1, NEUROD2, NPR1, NRG1, PARP4, PCDH10, PCDHB2, PLCG1, POLR3G, PPFIBP1, PRC1, PSIP1, PSMB2, PTBP2, PTPN11, RABEPK, RB1, ROR2, RPL5, RPS6, SF1, SMAD9, SNTA1, SPHK1, STK39, STMN2, SUFU, SULT2A1, SUPT6H, SYCP2L, SYT4, TMPRSS6, TP53, TRIM54, TRIOBP, TRPC4, TSC1, TUBA1C, VAV3, WDPCP, WFDC1

Column: NIHMS1554664-supplement-Sup_DataSet_4.xlsx-GO_ADHD_AB-Unnamed_78
Genes (80): APAF1, AXIN1, BCAT2, BECN1, BFSP2, BNC2, BOC, CALM1, CD63, CDH9, CDK5RAP3, CIB1, CLSTN3, CNGA3, COLEC10, CORO1C, CPEB3, CPLANE2, CYP1B1, DNAH11, DOCK2, DYRK1A, EFNA5, EFNB2, FAM13A, FASN, FGG, FOLR1, GOLGA1, GPR37L1, HJV, HNRNPU, IFITM2, ILF3, JAM3, KATNAL1, KIF13A, KIF14, KIF23, KLB, MACROH2A1, MCHR1, MICOS13, MTMR4, MYCN, MYH3, MYPN, N4BP2L2, NARF, NCALD, NEFH, NRG2, NSD2, OXT, PDCL, PIP4P2, PLAT, PRKCE, PROX1, PSD3, RAB5B, RBFOX2, RERE, RGS4, SCNN1A, SF1, SFRP1, SMAD5, SP4, STAT5B, SYF2, TAS2R13, TRPM7, TTC28, TUBA1B, ULK1, VANGL2, VWC2, ZEB2, ZNF593

Column: NIHMS1554664-supplement-Sup_DataSet_4.xlsx-GO_ADHD_AB-Unnamed_79
Genes (81): ACTR8, AHCTF1, AHI1, AMIGO2, ANP32E, ARHGAP32, BMP4, CAPN3, CDC50A, CHMP2A, CHRNB1, CHRNB4, CHST2, CREB1, DCDC2, DDX59, DHCR7, FGA, FGD4, FMOD, GCDH, HASPIN, HAUS2, HNRNPA1, IFT20, IL6ST, IRS1, ITGB3BP, KBTBD4, KCNC1, KIF13A, KMT5B, KRT19, LARP4B, MAP10, MAP3K2, MBD1, MEFV, MRAS, MYO10, MYO7A, MYOM1, NAB2, NEFM, NF2, NOS1AP, PCDHB3, PDGFRB, PINK1, PLA2G6, PPARGC1A, PPP1R8, PRKN, PROX1, RAB5C, RB1, RBM15, RBX1, RHOT1, SALL1, SDCBP, SEPTIN3, SFTPA2, SKOR1, SNUPN, SNX3, STK3, SYT6, TAB1, TFEC, TMEM37, TMOD3, TNFRSF10A, TRPV4, UBE2C, VDR, VPS37A, WFIKKN2, WNT2, ZFYVE28, ZNF350

Column: NIHMS1554664-supplement-Sup_DataSet_4.xlsx-GO_ADHD_AB-Unnamed_80
Genes (81): ABCG2, ADGRB3, ANP32E, APOC3, APOD, ARG1, ARID1A, ARPC3, ARRB2, ATP1B2, AUTS2, BUD31, CDH24, CENPA, CERT1, CLP1, CYP1B1, DCAF4, DGKQ, DTX1, DYNC2LI1, EYA1, FGB, FGD2, GALNT11, GAPDHS, GIPC1, GLDN, GSTM2, HIKESHI, HOXA3, HTR2B, ID1, IFIT1, JAK2, KALRN, KCNJ11, KCNMB3, KLC3, KLK6, KRT15, LEF1, MCM5, MEGF8, MITD1, MYL12A, NEURL1, NPHP3, NTRK3, NUP62, OLR1, PCDHB5, PDZK1, PEDS1-UBE2V1, PIH1D1, PKD2, PRDM4, PSMC6, RND2, RPGRIP1L, RPS24, RSPH4A, SCUBE3, SH3RF3, SHC1, SKA1, SLC29A1, SMAD2, SP1, SPHK1, SPRY2, TIMELESS, TJAP1, TMEM70, TRAF2, TRIM28, TRIM33, VAV3, VRK1, XIRP2, ZNF224

Column: NIHMS1554664-supplement-Sup_DataSet_4.xlsx-GO_ADHD_AB-Unnamed_81
Genes (81): ABL1, AGAP2, ANXA1, BMP5, C1QL4, CAMK1D, CASC3, CASQ2, CCN2, CDH11, CLCN3, COQ5, CRACR2A, CRELD1, CTNNB1, DLX5, DNAH7, DPP4, EDF1, EEF1A2, EIF4G2, EMX1, GATAD2B, GEN1, GNA12, GOLPH3, GPR160, GSK3A, HES5, INO80, INO80B, INSIG1, ISG15, KALRN, KCNG2, KCNG3, KIN, KRT9, LCE1D, LDB1, LFNG, LIN37, MAK, MAP3K11, MYLK3, NCBP1, NEDD9, PCDHB6, PDCD5, PDE4D, PDGFB, PDXP, PEX5, PIGR, PMEPA1, PRPF8, RAB11A, RAB30, RBM25, RNF152, RPL23, SCYL2, SGSM2, SGTA, SHANK3, SIK1, SIK3, SIX3, SLC17A7, SMAD7, SNF8, SNW1, SOX11, SPC24, STAT5A, TBC1D32, TRAF3, TRIM54, UBE3A, UPF2, WDR35

Column: NIHMS1554664-supplement-Sup_DataSet_4.xlsx-GO_ADHD_AB-Unnamed_82
Genes (78): ACTN4, ACTR1A, AFG3L2, APOBEC1, ATP13A2, BCAS3, BECN1, CACNA1E, CDC25B, CDH13, CDKN2A, CHRNA9, CILK1, CLU, CSPP1, DIRAS3, DLG5, EHD1, EMID1, EMP2, F2, FRS3, FSD1, FZR1, GPI, HEYL, HNRNPU, HOXA1, HOXA5, HTR2A, IL10, INPP5K, JUN, KRT20, MAPK1, MINDY2, MRPL11, MSC, MYH9, NEK8, NLRP12, NRDE2, NUP155, OPRM1, PCDHB7, PDGFRB, PDLIM1, PLSCR1, PON3, PRMT8, PSMC1, PTK7, PTPA, PTPN14, PTPRJ, PXMP2, RAD21, RBP4, RCC2, RGS8, RHOJ, RPS2, RPS6KB1, SERPINE2, SH3TC2, SMURF1, SNTG2, SORL1, SREBF2, STAT1, STX11, TBK1, TCF21, TGFA, TLR6, TRIM32, WNT1, WNT5A

Column: NIHMS1554664-supplement-Sup_DataSet_4.xlsx-GO_ADHD_AB-Unnamed_83
Genes (78): AAMP, ACER2, ADORA1, AHCTF1, AMIGO1, AMOTL2, ANKRD17, ARHGEF3, ARRB1, ATR, BMPR2, BNIP1, C1QBP, CELSR2, CHD5, CLIP3, COL4A1, CPAP, CPNE7, DAG1, DNAJB6, DYSF, FGFBP1, FMN1, FOXE1, FRMD5, FZD4, GATA3, GEMIN6, GUCA1C, HES1, HIBADH, HMOX1, HOXA6, HTR2B, KIF11, LIM2, MALRD1, MAPK14, MARCHF9, MLH3, MTA2, NFKBIA, NKX2-1, NME5, NOP2, NOP53, NPC1, PAK1, PCBP2, PCDHB15, PEX14, PIM3, PITX2, PPP1R13L, PRKD1, PROX2, PSMA1, PTEN, PTK2B, PTK7, PTPN11, RP1, RPS6KA4, SLC34A1, SMAD4, SMNDC1, SOX9, SRF, SUGT1, TBCD, TGFB3, TRAF2, TRIB3, TRIM3, VPS11, VRK1, VWC2L

Column: NIHMS1554664-supplement-Sup_DataSet_4.xlsx-GO_ADHD_AB-Unnamed_84
Genes (75): ABCD4, ADARB1, ADRM1, ANGPT4, APOA4, ARL2, BBS7, CARD8, CDH18, CDK10, CHRNA7, CHRNA9, CINP, CITED2, COL14A1, CXXC1, DAB2IP, DMPK, DPH1, DRD2, EVX1, FBXO8, FKBP8, GNAT1, GPER1, HDAC1, HMGA2, HOXA3, HSPA9, KCNIP1, KDR, KIF20A, KIF20B, LGALS3, LGR5, LSM10, MAL, MED13, MPV17, MYH14, MYOG, MYOM3, NDRG1, NFATC4, NRXN1, NUDT1, OVOL2, P2RX2, PDE1B, PLSCR4, PMAIP1, PRDM13, PVALB, RBM24, RDH10, RUVBL1, SDCBP, SIN3A, SKOR2, SOD1, SPINK5, SRSF1, STX6, SULF1, TLN2, TRAF6, TRIM28, TSHZ1, TSSK3, VEGFA, VPS28, WBP4, WNT5A, XCL1, ZIC1

Column: NIHMS1554664-supplement-Sup_DataSet_4.xlsx-GO_ADHD_AB-Unnamed_85
Genes (73): ALX1, APOC3, ATAD1, BIN1, BTBD17, CASQ1, CAV3, CD300LG, CDK5RAP1, CENPE, CLIP2, COBL, COL25A1, CPEB2, DLC1, DLL4, EIF4G1, ERBB2, FRMD3, FURIN, FZD8, GCK, GDF5, GORASP1, GPLD1, GPR62, HAND1, HNRNPA2B1, IDE, ITGB1, KCTD17, LDB3, LHX2, MACROH2A1, MED31, NFATC2, NFKBIE, NPHP3, NUAK2, NUP205, PDE6H, PDGFRB, PENK, PKHD1, PLCB1, PTPN22, RAE1, RANBP2, RPS27, SACK1B, SARDH, SBK1, SEPSECS, SIPA1L3, STAT1, SUV39H2, SYT4, TBX20, TBX4, TENM2, TFPI2, TGFBRAP1, THBS1, TMEM201, TNNT1, TRAF3, TUBB4A, UCHL5, UPK1B, VWC2L, WDR19, XCL1, ZNF24

Column: NIHMS1554664-supplement-Sup_DataSet_4.xlsx-GO_ADHD_AB-Unnamed_86
Genes (74): ACTA1, APOBEC3G, APOE, ARF6, ARID1A, ARRB1, ATP8A2, BHLHE41, BTBD3, CDC25B, CDK10, CDKN2A, CEBPB, CHMP4C, CHST4, COL27A1, COL2A1, DBH, DDX25, DLX5, DNAJB6, DNM1, ERN1, FGF1, FGF5, FN1, FZD2, GJC3, HEATR3, HEY1, HIF1A, ID1, IFT57, IL2RA, INO80C, ITGAV, KCNB2, KCTD16, KIF18A, KIF21A, KLC3, KRT2, LRRK2, MEOX2, MORC1, MYH14, PHYH, PRKAR2A, PRR14, PTPDC1, RARG, RBPJ, RYR1, S100A16, SACK1D, SDK1, SMARCD2, SMU1, SNRK, SNRPE, SNX3, SPTBN1, SRSF6, STK4, TANC1, TBC1D4, TGFBR1, TIMM29, TLR4, TWF1, USP29, VPS29, WNT6, XCL2

Column: NIHMS1554664-supplement-Sup_DataSet_4.xlsx-GO_ADHD_AB-Unnamed_87
Genes (74): ACBD5, ADAM17, AP1AR, ARHGAP20, ARHGEF7, AURKC, BMP4, CAMK2D, CAMKV, CCSER2, CDHR1, CHD1, COL13A1, COMMD7, CREB1, DAG1, DAP, DDX39A, DDX54, DNAH1, EIF4G2, ENG, EPB41L5, EPHA4, EPHB2, EPHB3, FAR1, FGF2, GALR2, GCM1, GLI3, HEMK1, ID2, IFNLR1, IGFBP2, KAT2A, KATNB1, KCNG2, KIF3B, LUM, NLN, NOS3, NPHP3, PAXIP1, PBX1, PI4KA, PIN1, PLCB1, PPARG, PTGIS, PTN, PUM1, RAB5B, RGS16, RHOH, RPS11, RTN4, RUVBL2, SCN1B, SERPINE1, SETD6, SF3B3, SH3TC2, SLC8A3, SPART, SPRED2, STK36, STXBP1, TNKS, TRIM21, TUBB8B, U2AF1, VPS39, VPS53

Column: NIHMS1554664-supplement-Sup_DataSet_4.xlsx-GO_ADHD_AB-Unnamed_88
Genes (74): ACTR3, AMIGO1, ANK2, APLNR, APOBEC3D, BBS4, BDKRB1, BLTP3B, BTBD2, C5, CARD9, CCNA1, CDK5, CHTOP, CLTC, COL5A2, DDX39A, DDX6, DUSP6, DVL1, EGF, EIF4G1, FRS2, GABRD, GALK1, GCG, GSDME, GSK3A, IFIT5, IHH, IL1B, ITGB6, KIFC3, LCT, LHX2, LRRC4C, MAPRE1, MAPT, MORC3, NPM2, OBSL1, ODC1, PKP4, POU4F2, PPARGC1A, PREB, PTK2, RGCC, RPL13A, RYR1, SCAI, SERPINF1, SGMS1, SLC8A1, SMC3, SMC5, SNRPD2, SOX9, SPTBN2, STK25, STK39, STX17, TBCB, TBX1, TLR2, TNR, TUT4, UBE2B, UBE2I, UBXN6, UGT8, WFIKKN1, WNT5A, ZWILCH

Column: NIHMS1554664-supplement-Sup_DataSet_4.xlsx-GO_ADHD_AB-Unnamed_89
Genes (74): ABRA, AGT, AMBP, APOBEC3C, APP, ARHGAP24, ATP6V1B1, ATP7B, AXIN1, CALM1, CAPRIN2, CD36, CD40, CEBPG, CHMP4B, CHMP6, CKAP5, CLDN5, COL15A1, CPSF4, DCTN5, DDB2, DES, DNAH6, DNMT3A, ENO3, ESAM, FBXW4, FGF7, FSD1, FURIN, GJC3, GNPAT, GORASP2, HES1, HOXA1, HTATIP2, HTRA2, ID1, IQSEC1, ITGA4, KAT8, KCNIP1, KCNMB2, KDM3A, KIF2B, KIFC3, MEGF10, MIS18A, MYH1, NAB1, NKX6-1, PHB2, PIK3CG, PRKD1, RGS12, RHOT1, RILP, RPL11, RRP7A, SDC1, SHISA7, SLF1, SNRPB, SNX3, STARD13, STK32C, SYS1, SYTL2, TGFBR1, TWSG1, UTRN, WNT1, WNT7B

Column: NIHMS1554664-supplement-Sup_DataSet_4.xlsx-GO_ADHD_AB-Unnamed_90
Genes (72): AIP, APC, ASAP1, ATP23, ATP5F1E, BIN3, BLMH, C1QTNF9B, CASP2, CAV3, CENPS, CLTC, CNOT2, DOP1B, DYNC1H1, EFNB2, ENG, EPHA4, ERBB4, FAM13A, FGF5, FGF8, FHL2, FIG4, GRM7, GYS1, HMGB1, IFT122, IFT57, IGSF21, IQGAP1, JAG2, KCND2, KCNJ10, KCTD13, KIF2C, KIRREL3, KLF2, LOXL2, MTOR, MTPN, MYH3, NBN, NOB1, NTSR1, OTULIN, PADI4, PAPPA2, PDCL3, PTPN22, RAB3D, RAB3GAP1, RBPJ, RPS8, RYR2, SACK1D, SMYD1, SNRPB2, SNX6, SPOCK2, SPTBN4, SRPK2, STXBP1, STXBP5L, TCP1, THRA, TIMM23B, TRAK2, TUBB6, U2AF1L4, USO1, WDR81

Column: NIHMS1554664-supplement-Sup_DataSet_4.xlsx-GO_ADHD_AB-Unnamed_91
Genes (69): ALDOC, AMIGO1, APC, ARHGAP1, ARRB2, ARRDC3, AVP, AZIN2, BMP4, CALM1, CARD11, CAV1, CDK12, CDKN1C, COL6A6, DDX27, DNAH11, DYNC1LI1, EDN2, EPHA4, FOXP1, GAPDH, GOLPH3L, HNRNPR, ICMT, INSIG1, INTU, KATNAL1, KCNB2, KIF21B, LEF1, LHX3, LMNA, LUZP1, MAGOH, MDFIC, MPZL2, NOTCH1, NPHS2, NUP98, PAX4, PIH1D1, POLR2D, PPARGC1A, PSD3, PTPN1, PTPN11, RAB29, RAP1GDS1, RCC2, RGS16, ROCK2, RPL22, RPL23A, SLIT2, STXBP3, SUFU, TAF6L, TARDBP, TICAM1, TNFRSF10A, TONSL, TPCN1, TRPC6, TUBAL3, UQCC3, USP30, VAMP1, VPS37C

Column: NIHMS1554664-supplement-Sup_DataSet_4.xlsx-GO_ADHD_AB-Unnamed_92
Genes (71): ABCC10, ACVR1, ACVR1B, ANKRD1, ARF1, ATXN2, BLZF1, BMPR1A, CD46, CDC20, CDH22, CENPT, CHD5, CLDN5, CLIP2, CNGA3, COLQ, COX17, CPLANE1, CRYAB, DAPK3, DKK1, DTX1, ETS1, FES, GDF15, GIT2, GOLPH3L, HHIP, IWS1, KCND2, KLF2, LHX2, LNPEP, LRRC14, MAP3K5, MAP3K7, MED25, MYL10, NRG1, NSG1, NTRK3, PNKD, POLR3GL, POU2AF1, QSOX1, RAB20, RALY, RASA1, RBBP4, RBM24, ROBO1, RPS27A, SACK1E, SACM1L, SESTD1, SKA2, SLC2A1, SLC35B4, SNCA, SPATA13, SSX2IP, SUCNR1, SULT1E1, SYNM, TM9SF4, TNFSF14, TTBK1, WDR77, YWHAE, ZNF326

Column: NIHMS1554664-supplement-Sup_DataSet_4.xlsx-GO_ADHD_AB-Unnamed_93
Genes (71): AADAT, ACKR3, ACVR1B, AKAP8, AKR1A1, ANXA1, ARHGAP17, ARHGAP26, ASPH, BMP2, CBX3, CDK5, CNN3, CNTN2, COL28A1, CYP4V2, DNM1, DYNLT1, ERBB2, EZH2, FGF8, FIS1, FOXH1, FSHB, GFI1, GLI1, GOLGA4, GRTP1, HOXB6, IQUB, ITGA1, ITGB1, KCNJ11, KIF17, LIF, LSM8, MESD, MYSM1, NID1, NSG2, OXT, PAK1, PARK7, PATL2, PDE6G, PEX6, PIK3R2, PJA2, POR, PRKD1, PSMD9, QKI, RAB13, RNASEL, RYR3, SGCZ, SLC34A2, SNX4, SS18L1, STAR, TGFBR1, TMED5, TRPC3, TUBA8, UBE2I, ULK4, USP15, VTN, WDR77, WNT6, ZFPM2

Column: NIHMS1554664-supplement-Sup_DataSet_4.xlsx-GO_ADHD_AB-Unnamed_94
Genes (67): ACTG1, ADORA2A, AGT, ARAP1, ASH1L, C1QTNF5, CCP110, CDH8, CHD7, CLCN1, CPNE1, CPT1A, CRX, CRYAB, DNAH8, DVL1, EPHA4, ERCC6, FAF1, FASLG, FBXL15, FOXP2, GFI1, GLRA1, GNA13, HAUS6, HTR2A, ID3, IFT46, IL10, ING4, ITGB1, LHX3, MAD2L2, MAG, MAP4K2, MDM2, MREG, MRPS27, MYL7, NCMAP, NUP35, PCDH17, PDE9A, PDPK1, PEX26, PFN1, PHAX, PIKFYVE, POSTN, PRDM14, RAB5A, RPL32, RPS28, SGSM2, SHH, SHISA9, SMARCAD1, SNRPN, SOD1, STX8, SUMO3, SYT16, THRA, TRIM24, TRPV4, VPS54

Column: NIHMS1554664-supplement-Sup_DataSet_4.xlsx-GO_ADHD_AB-Unnamed_95
Genes (69): ABCG2, ACTA2, ADGRL3, AKAP6, ALDH1A2, APH1A, APP, ARRB2, C1QTNF9, CAMSAP2, CHMP6, CLN5, CNOT6, CRIPT, CRTC1, DAO, DVL1, EIF3A, GAD1, GAPDH, GOLGA4, GSK3A, HAUS1, HCFC2, HEG1, HJV, IKZF1, ISY1, KAT2A, KDM5B, KIF14, KIF25, KLF4, KRT6B, LEPR, MEN1, MMUT, MVB12B, NLRP3, OSTN, OTX2, PBRM1, PHB2, PIN1, PISD, POLR2K, POU2F3, POU3F2, PRDM2, PSIP1, PTH1R, RAB11A, RGR, RPS3A, SAXO6, SGSM2, SMARCAD1, SNCA, SNX17, STMN3, SUFU, TANK, TBCD, TEK, TEP1, TLR9, TPCN1, TTC21B, USP37

Column: NIHMS1554664-supplement-Sup_DataSet_4.xlsx-GO_ADHD_AB-Unnamed_96
Genes (65): AHR, AIM2, AKT1, ARHGAP18, ATP13A4, ATXN7, C2CD3, CATSPER4, CDH23, CORO1A, CPEB4, CREB1, CYP27B1, DAB2IP, DKK1, DNAI4, EIF6, ERCC2, EVI5L, FOXA1, GAPDH, GLRX3, GRID2, GTF2H2, HOMER1, KCNJ11, KRT5, LSM7, LZTS2, MAK, MAP2K1, MAPKBP1, MARCHF1, MTR, NAGLU, NCOA3, NOL6, NUDT5, PCDHB8, PDCD6, POU3F1, PPP1CC, PROX1, PTK2B, PTN, RGS5, ROCK2, ROM1, RPL37, SCGB1A1, SHANK2, SIPA1L1, SOX11, STAM, TANK, TNFRSF11A, TPH1, TRAK2, TRPM6, UCHL5, VEGFA, VPS37D, WDR35, WFIKKN1, ZGPAT

Column: NIHMS1554664-supplement-Sup_DataSet_4.xlsx-GO_ADHD_AB-Unnamed_97
Genes (66): ACAD10, ARID1A, AURKC, CACNA2D4, CAV2, CCN3, CD207, CDH12, CENPF, CENPN, CHTF18, CNR1, COL4A2, CUX1, DAND5, DENND4B, DERL1, DNAH7, EGFR, EPCAM, FGF8, FOXJ1, GJA4, HNRNPU, ITGA1, ITGAV, KCTD6, KIF5A, KNG1, KRT16, LRRTM2, LSM4, MAPK3, MRPL20, MTMR4, NCOA7, NEK6, NEMF, NF1, PACRG, PAM, PCDHB10, PEX19, PHF2, PRKAR1A, PRKCD, RGS16, RGS20, RLF, RPL5, RUNX2, S100A8, SLC9A9, SMO, STAC2, STAM, STK32A, STK39, SYT5, SYTL1, TIAL1, TLE4, TUBD1, WNT3, XRN1, ZC3H12A

Column: NIHMS1554664-supplement-Sup_DataSet_4.xlsx-GO_ADHD_AB-Unnamed_98
Genes (63): AAR2, AKT1, ALDH2, ARHGEF15, ARPC2, CAV1, CDK5RAP3, CENPV, CENPW, CXADR, DLX1, DYNC2I2, EPHA4, FGFBP1, FXR1, FZR1, HEYL, HOXB6, HRG, IRF1, KIF20A, KRT14, LAMA5, LHX3, LRP8, MAP3K2, MAP3K7, MT4, MYH3, NEK9, NOLC1, P2RX1, PARP9, PCDHB14, PEX1, PITX3, PPAN-P2RY11, PPARD, PTH, RAD21, RBBP5, RGS20, RIPK1, RSU1, SCN8A, SDC4, SEPTIN2, SHISA7, SLC24A2, SLIRP, STK11, STOM, STXBP5L, SYT14, TCF21, TEK, TMOD2, UCHL1, UNC13A, USP20, VLDLR, VPS33B, ZFPM1

Column: NIHMS1554664-supplement-Sup_DataSet_4.xlsx-GO_ADHD_AB-Unnamed_99
Genes (63): ACTL7A, ADM, ADORA1, ADRA1A, AMHR2, ANKK1, ARFGAP2, ARRB1, ASS1, ATL2, ATP1B1, ATP1B2, BABAM1, BOD1L2, CFL2, CHP2, CLDN17, CRYBA1, CTNNB1, DNAH3, DRAM2, EIF2B5, FHL5, FZD2, GAPDH, HAND2, HERC5, HSPB1, IFT43, KAT2A, MAP2K5, MAX, MPV17L2, MYO5A, MYOD1, NCBP2, NSUN4, NUBP1, OBSCN, OGG1, PARD3, PCDHB12, PKD2, PMEL, PSMB7, RAP1A, RASGEF1A, RIDA, RPS6KB1, SEPTIN7, SERPINI2, SLAIN2, SLIT2, SNAPIN, SNRPA1, STX16, SUFU, TCF21, TCTN2, TRABD2B, VTI1A, VTN, ZFP36L2

Column: NIHMS1554664-supplement-Sup_DataSet_4.xlsx-GO_ADHD_AB-Unnamed_100
Genes (63): AGRN, AHNAK, ATP8B3, CABP1, CATSPER4, CEP70, CHI3L1, CHRNE, CLDN8, COL7A1, CSRP3, CXADR, CXCL13, DCLK2, DNAI3, DPH5, DRD2, EIF1B, FZD6, GFAP, GFI1B, HES5, HHIP, HMOX2, INO80E, ITGB1, KIF18A, LAMTOR4, LAT, LGALS3, LIG1, LSM14A, MED23, MYC, NAGLU, NKX2-5, NKX3-2, NR1D1, PAK1, PARD6B, PDZRN3, PGF, PKD2, PMF1-BGLAP, RASA1, RHEB, SCARB2, SEC16B, SHOX2, SMAD3, SMAD6, SNAP47, TARDBP, TFAM, TGOLN2, THBS1, TNFRSF21, TPI1, TRPV4, USP15, WLS, XCL1, ZBTB16

Column: NIHMS1554664-supplement-Sup_DataSet_4.xlsx-GO_ADHD_AB-Unnamed_101
Genes (61): ADGRB2, AHCYL1, APC2, ARHGAP26, ARHGDIG, BTBD8, CASQ1, CDK6, CEMIP, CENPX, CLIC4, CYP1B1, DAAM2, DBT, DLC1, DNAI1, EFNB2, EIF4G1, ENO2, EYA3, FGF18, GNA13, HAND1, IFT20, IL33, KHDC4, KMT2A, LAMTOR1, MBP, MED13, MVB12B, NANOG, NFKBID, NOG, PARP2, PCDH1, PDCL3, PEA15, PGF, PIK3CA, PPT1, PRKAG2, PRKCE, RAB17, RAB29, RABGAP1L, ROR2, RPS3, SAXO6, SCOC, SFTPD, SGCA, SNX19, SYT2, TARBP2, TNNT3, TTN, TUBB4B, WNT10A, YEATS4, ZBTB16

Column: NIHMS1554664-supplement-Sup_DataSet_4.xlsx-GO_ADHD_AB-Unnamed_102
Genes (59): ANXA6, APOBEC1, ARF1, ARL13B, ATP6V1E1, BAG2, BRK1, CCDC88A, COL12A1, CTNNBL1, DDX5, DMXL2, DNM1, EPCAM, FGF2, FOLR1, FSHR, GDF15, GHSR, GJB5, GJD2, GPER1, IFT81, IL1R2, ITGB1, KEL, KIF26B, KLF2, KLHL40, KRAS, KRT8, LRPPRC, MTHFD1L, MYB, MYOG, NKX2-1, NMNAT2, NPTN, NUCLEOLIN, PHOX2B, PKIG, PTN, PYDC1, RANBP2, RANGRF, RIPK1, RPL23, SELENOS, SERP1, SLC10A2, SOSTDC1, SPTAN1, STX12, SUB1, TAOK2, TBCK, TBX1, TTBK1, VPS37B

Column: NIHMS1554664-supplement-Sup_DataSet_4.xlsx-GO_ADHD_AB-Unnamed_103
Genes (60): ABI2, ADTRP, ANXA3, APAF1, APOA1, ARF6, ARHGAP18, ARL1, ASAP1, ATF7, BIRC6, BMP5, CACYBP, CALM2, CLSTN2, CNST, CREB3L1, CRYAA, DHX30, DRD3, EEF2KMT, EGFR, EIF2B4, FCN3, GJB4, HELLS, KAT2A, KIF15, KIF20A, MAP2K6, MOS, MTOR, MYF6, NCS1, NECTIN1, NKD2, NMD3, PER2, PKHD1, RARA, RILPL2, RIOX2, RPL5, SKI, SKIL, SLC29A3, SLC30A4, SLIT3, SLITRK3, SMARCA4, SRRM1, STAMBPL1, TRPV5, TTC21B, TUBA3C, VASP, WASL, WNT10B, WNT2B, WWC1

Column: NIHMS1554664-supplement-Sup_DataSet_4.xlsx-GO_ADHD_AB-Unnamed_104
Genes (59): ACTC1, ACVRL1, ANGPT1, ANK3, AP2A1, ARHGEF2, ARL6, BPTF, CA2, CD2AP, CHRNB2, CLASP2, CLU, COMMD1, DDC, DNAH8, DNALI1, ENC1, EPHA4, FGF17, FGF8, GIPC1, GPR37L1, IGFBP5, IGHMBP2, KCNC2, KDM4B, KDM6B, LHFPL2, MAP3K11, MDFI, MLX, MPZ, MYCN, MYF5, MYH1, NFIB, NTRK1, OLIG2, PARP9, PHF19, PODXL, PPARD, PRPF38B, PTPRN2, RAB17, RAB32, RDH10, ROBO2, RRAS, SDCBP, SH3GL2, SNUPN, STAC, TCERG1, TEK, TIAM2, USP6NL, USP8

Column: NIHMS1554664-supplement-Sup_DataSet_4.xlsx-GO_ADHD_AB-Unnamed_105
Genes (58): ABCB8, ALDH5A1, AMN, ARFIP1, ATG9A, ATP1B2, ATP8A2, ATR, BBS2, CDH13, CEBPB, CLDN14, CPLANE1, DHCR24, DHRS3, DNAH1, DNMT3A, EVC2, FGFR4, FLRT1, FLRT3, GABARAPL1, GIT1, GLI1, GLRA1, GNAQ, HAT1, HDAC3, HDAC5, KIF6, LIN7A, LMNA, MYH3, NOTCH1, PASK, PTK7, RAB11FIP2, RBM17, RBM38, RGS2, RGS20, RIDA, SMAD9, SPRY2, SRP19, SYT8, TADA2B, TARDBP, TBX2, THBS1, TRIB1, TRPA1, TRPC1, UBE3A, VAMP8, WDR20, WNT1, WNT3A

Column: NIHMS1554664-supplement-Sup_DataSet_4.xlsx-GO_ADHD_AB-Unnamed_106
Genes (58): ABRA, AGAP1, AGXT2, APC2, ARRB2, CDKN1B, CFL1, CMKLR1, CRB3, CRYGC, CXCR4, DMPK, DOC2A, EGR1, EIF3A, FKBP15, FLRT1, GRIA1, IER2, INO80, ITGB2, KAT2B, KCNMB2, KIF21B, KIF25, KIF27, LIAS, LORICRIN, LRSAM1, MAML1, MOSMO, MYBPH, MYH8, NMU, NUP214, PARD3, PARVA, PDIK1L, PDPK1, PHF12, PRPF38A, RFX4, RGS10, RHOBTB3, RPL30, SEPTIN4, SLC27A4, SMAD6, SMARCC1, SNAP25, SNCA, SRF, TIA1, TMBIM6, TMEM59, TNS3, TSLIG3A, VPS16

Column: NIHMS1554664-supplement-Sup_DataSet_4.xlsx-GO_ADHD_AB-Unnamed_107
Genes (59): ACTA2, ANK2, ARFGAP2, ARHGAP27, ATP13A3, BBC3, BCAS3, BMP5, BORCS5, BRAF, CHD2, CIT, CLIC5, CLK2, CLRN1, COG5, CTNNB1, CTNNBIP1, DAG1, DNAH6, EHHADH, EMILIN1, FGF19, FHL2, FOXK2, HELLS, HIP1R, IL1B, ITGA1, ITGA5, KIF17, KRT6A, MYH11, MYOD1, NFE2L2, NFKB1, NKX2-8, NKX6-2, NOTCH1, NRG1, PARK7, PPARGC1A, PTCH1, PTPN12, RAB14, RB1, RDH10, RSRC1, SAXO6, SELENON, SIX1, SYNCRIP, SYT11, TEKT3, TICAM2, TWIST1, UNC119, VTI1A, ZBTB14

Column: NIHMS1554664-supplement-Sup_DataSet_4.xlsx-GO_ADHD_AB-Unnamed_108
Genes (58): ABR, AKT1, ARPC4, ATF2, ATP1A3, ATP6V1E1, BMPR2, C12orf57, CCDC181, CCT4, CDC42EP1, CDC42EP2, CENPS, CHMP4A, CRYAB, DMGDH, DMTN, EPHA4, FBH1, GPER1, HGD, HMGA2, HNRNPA1, KCNJ8, KCNMB1, LDLRAP1, MDFI, MSTN, MYH2, MYO18B, NDEL1, NEXN, NIM1K, NKX2-1, NPHP3, NTNG1, OPTN, PARP10, PCMT1, PHF10, PIN1, PLA2G4F, PTPN11, RABGAP1L, RPL11, RPL23, RUVBL1, SMAD4, SNX19, STIL, SUFU, TENM4, TMEM17, UCHL5, WFS1, WNT4, ZBTB16, ZNF513

Column: NIHMS1554664-supplement-Sup_DataSet_4.xlsx-GO_ADHD_AB-Unnamed_109
Genes (56): ADGRG3, ADPRHL1, ATP9B, BCL10, BCL9, BMP10, CALM3, CCND1, CCNH, CHMP1B, CILP, CLDN19, CNN3, CRH, DUSP15, EPHA2, ETF1, GLRX3, GRIN2D, HASPIN, HCLS1, HOXC11, HS6ST1, IFIT5, IFT140, ITGB2, JUND, KALRN, KRAS, LMNB2, LRRC4, MAP1A, MKKS, P2RX3, PCCB, POLR2H, PPARGC1A, PSMB6, PSMF1, RAB38, RABGAP1L, RAC2, RGS2, RMDN2, RUVBL1, SDC4, SERPINC1, SLC34A1, SRF, SRSF1, SYT4, TACR3, TUBB3, TULP1, WASHC3, WNT5A

Column: NIHMS1554664-supplement-Sup_DataSet_4.xlsx-GO_ADHD_AB-Unnamed_110
Genes (55): ACVRL1, ANAPC15, ANO1, ANXA1, AP2M1, ARFGEF2, ARHGAP22, ARHGEF2, ATP13A1, BECN1, BMP5, CALCA, CCND1, CLDN3, COG1, COL7A1, CXCR4, DAGLA, DRD3, DUSP3, DYNLRB1, FIGN, GAP43, GAS6, GSTO1, HES5, HYAL1, ITGB2, KIFC2, KLK8, LMOD3, NSUN4, PRKACB, PRKCA, PRRX1, PSMA5, RAB13, RANBP2, RPS6KA1, RRP1B, SDC4, SETD2, SLC45A2, SORT1, SOX4, SPRY1, SPTY2D1, STMN1, TAF4, TBX18, TRA2B, TRMT1L, TSSK6, VPS8, YAP1

Column: NIHMS1554664-supplement-Sup_DataSet_4.xlsx-GO_ADHD_AB-Unnamed_111
Genes (55): ACTN4, ADGRV1, AP1G1, APOE, ASAP1, ATP5MC2, CEP164, CFL1, DPH5, DRD2, EYA4, FAT3, GAK, GPD2, GPSM1, HAND1, HES1, HHIP, IDE, IFT54, KIF14, KIF21B, KIF5C, KLC1, LARP1, LMOD1, LRRTM1, MYBPC3, MYL2, PARK7, PIK3CA, PIK3CG, PIN1, PML, PRDM8, PRKAA1, PRKAG1, PRKAR1A, PRPF4, RAB22A, RALB, RHOB, RPL8, SATB1, SDS, SOX4, STRA6, TNRC18, TRAIP, TRIM28, USP21, VDR, VPS11, VPS26A, WNT1

Column: NIHMS1554664-supplement-Sup_DataSet_4.xlsx-GO_ADHD_AB-Unnamed_112
Genes (55): ABCB10, ATP6V0A4, CACNB2, CAMSAP2, CAND1, CBFA2T3, CD36, CSNK1A1L, CXCR1, DCHS1, DISP3, EFNB2, EGFR, FAF1, FHOD3, FNTA, FURIN, HYAL1, IRX4, JPH2, KCNA1, KIF17, KTN1, LGI4, MDK, MINDY1, MTERF4, NFATC1, NR2E1, OTX2, PAK4, PATJ, PITX2, PLXNB1, PPIL1, RASA2, RBP4, RNF11, RPL26, RPS6KA1, RUVBL2, SATB1, SLC6A19, SLIT2, SNF8, SNRPE, SNX17, STX16, STX5, TEPSIN, TNFRSF10B, UNC13A, WDR77, WNT1, ZPR1

Column: NIHMS1554664-supplement-Sup_DataSet_4.xlsx-GO_ADHD_AB-Unnamed_113
Genes (55): ACADL, ADRA2A, AKAP12, APOC1, ARID1A, BEST1, BMP4, BRIP1, C12orf57, CA4, CAV1, CCDC181, CCND1, CNOT2, CNTNAP2, CSTA, DLGAP5, DYNLRB2, EFNB2, ERLIN2, FASTKD2, FGF1, GAS6, GNAQ, IFT57, LILRB2, LMTK1, LRP1, MAPK7, MAPKBP1, MYORG, MYRF, NOTCH1, NRG1, PDGFRA, PGLYRP3, PRPH2, PTCH1, RARA, RICTOR, RPL29, RPS27A, RUVBL2, SEC24B, SGIP1, SLC14A2, SPRED1, STX11, SYTL3, TGFB1I1, TIMELESS, TMEM231, TRAT1, TRMT13, ZNF703
